Paper: PMC9091272
Source: Rummagene, which extracts columns of genes from supplementary tables. Genes are given as human symbols even where the study used another organism, and not in the table's order.

Column: 41467_2022_30237_MOESM6_ESM.xlsx-SuppFig_4b-Unnamed_0
Genes (7): MAML2, PHOX2B, HAND2, RUNX1, JUN, GATA3, HAND1

Column: 41467_2022_30237_MOESM4_ESM.xlsx-Feuil1-Unnamed_1
Caption: minimal signature of 93 genes that significantly discriminated stage 4 NB from lower stages (**1**)  Supplementary Data 1
Genes (359): RGS17, MYO5A, GAL, PPP1R9A, PKIA, ATL1, MCM6, TUB, DDC, NAP1L5, DIABLO, REEP1, POLB, NUF2, DUSP4, EXOC5, PLPPR5, NGRN, ZNF711, CLASP2, DNER, FHOD3, DPYSL2, GLRX, OLFM1, CRH, RNFT2, LIN28B, HS6ST2, MANEAL, SEPTIN6, PRIM1, GRIA2, INSM2, SCN3A, DNAJC9, RANBP1, THSD7A, EVL, FAM171B, KLF13, AGTPBP1, TOX2, NCAN, HNRNPA0, ANK2, KIF1A, NAPB, BMP7, GLDC, CXCR4, DLK1, ENO2, ASCL1, TDG, GMNN, GDAP1L1, RALGDS, CYGB, TUBB3, HAND1, ZNF24, RFC4, GRB10, GDAP1, MAPK8, CKB, DAPK1, CSE1L, NRSN1, SEC11C, JPT1, NEFM, IGFBPL1, DNAJC6, ABCA3, ADGRB3, TUBB2B, TENM4, CYFIP2, AUTS2, FAM169A, CCDC167, DKK1, ATP6V0E2, TMOD1, CELF2, CACNA2D2, SLC10A4, ACTL6B, NPY, DTD1, SINHCAF, MRPL48, L1CAM, GATA3, FAM107B, CXADR, KLF7, RGS5, LEPROTL1, ZNF536, ACVR1B, ARK2C, CHGA, TBC1D30, UBE2C, DBH, SERP2, FKBP1B, PPP2R3C, INA, NSG2, ESRRG, MYBL2, LYN, ARHGEF7, STXBP1, NSG1, UNC79, ICA1, FOXM1, IRS2, TACC2, RUNDC3B, NCS1, CDC42EP3, ASRGL1, MAP6, KIF2A, CLGN, NCOA7, H1-10, DPYSL5, PHOX2A, BEX2, GPR27, HMGA1, FSD1, TMEM97, RAB6B, AKAP1, CDKN3, NELFCD, CHGB, FOXO3, CAMSAP1, RTN2, CDCA5, GNG4, DPYSL3, TMOD2, SHD, KNSTRN, GDI1, MCM7, RRM2, TBX2, CCND1, GGCT, DCX, BMPR1B, MAPT, HK2, AHSA1, ZNF195, ZNF704, EML6, PPM1E, VRK1, SNAP91, FEV, RNF157, HAND2, ALK, NBEA, POPDC3, FAXC, REC8, INO80C, STMN4, SNAP25, RIMS3, HEY1, MTCL1, SLIT1, RUFY3, ZNF738, DDX39A, UCP2, GATA2, TMEM178B, NUSAP1, TUBB2A, RBP1, PRCD, FBXO8, NELL2, GCH1, IGSF3, AP1S2, CCSAP, RUNDC3A, ELAVL3, SIX3, TBPL1, MYEF2, BEND4, ZNF512, PBK, GLCCI1, MCM2, MMD, KLC1, SOX11, ADAM22, PRPH, ZNF91, TRAP1, RBMS3, NARS2, TAGLN3, BIRC5, RPS6KA2, PHYHIPL, TH, CEP44, LSM4, ANP32A, LSM3, TSPAN13, HES6, MSI2, ZNF22, ARL6IP1, CRMP1, SYNPO2, GDPD1, RAB33A, KIF5C, NET1, OLA1, KIDINS220, CCNI, SLIT3, GAP43, MAP1B, FAM163A, GNB1, CRACD, TTC8, FABP6, DACH1, KLHL23, ANKRD46, CERK, PRC1, NFIL3, UBE2T, PTS, INSM1, MSH6, CETN3, FAM167A, SV2C, TMTC4, NEFL, QDPR, NRCAM, CD200, FKBP4, NANOS1, LRRTM2, CHRNA3, NOL4, CCP110, ABLIM1, PBX3, RIMBP2, PNMA2, TFAP2B, ATP6V1B2, RNF144A, SCAMP5, EEF1A2, SEPTIN3, PHOX2B, NUDT11, CDKN2C, LMO3, ATCAY, NMNAT2, CENPV, PIK3R1, SCG3, GPR22, SLC35G2, ST3GAL6, GGH, GRK3, RTN1, PRSS3, MYRIP, STRA6, PHPT1, ELAVL4, FBLL1, EIF1B, ENDOG, ELAVL2, FIGNL1, TIAM1, FZD3, DNAJB1, ZWILCH, PDK1, CENPU, NPTX2, SATB1, EML4, NALF1, TUBB4B, ABCB1, CACNA1B, PRSS12, GABRB3, PHF21B, ISL1, SYT4, SBK1, RBBP8, CADM1, RET, MAP2, SETD7, MXI1, PEG3, BEX1, AKAP12, KIF15, TCEAL7, PARP6, KDM1A, TMEM108, CHML, ADCYAP1R1, SYT1, SHC3, TSPAN7, STMN2, KIF21A, MAGI3, ACOT7, KLHL13, EYA1, NNAT, NCAM1, SCG2, RNF150

Column: 41467_2022_30237_MOESM4_ESM.xlsx-Feuil1-Unnamed_2
Caption: minimal signature of 93 genes that significantly discriminated stage 4 NB from lower stages (**1**)  Supplementary Data 1
Genes (18): GLIS3, FOSL1, ELK4, FOSL2, SIX4, PRRX1, ZFP36L1, MAML2, BHLHE41, IRF3, RUNX2, ID1, IRF2, IRF1, JUN, TBX18, NR3C1, RUNX1

Column: 41467_2022_30237_MOESM4_ESM.xlsx-Feuil1-Unnamed_3
Caption: minimal signature of 93 genes that significantly discriminated stage 4 NB from lower stages (**1**)  Supplementary Data 1
Genes (492): ARPC1B, PTGER4, NFIC, HIPK3, MEST, THBS1, ACADVL, KLF10, IGFBP5, EMP1, ITGA4, CFI, SERPINH1, COL11A1, SASH1, SUCLG2, COL4A1, CTNNA1, TNC, SRPX, GABRR1, H2BC12, H2AC6, CRABP2, TIMP1, ANXA2, LGALS1, SEL1L3, CDH11, TENT5A, SYDE1, KIF13A, POSTN, HLX, FAM120A, AJUBA, CTSB, EXTL2, REST, NR3C1, PRDM6, COPA, ITPRIPL2, S1PR3, IRF2, NID1, PAPSS2, PLAGL1, FSTL1, SEC14L1, MANF, DLX1, IGFBP6, ATP10D, NIBAN1, TBX18, PDIA3, PDGFC, EMILIN1, TM9SF2, RAP1B, PPT1, EPS8, SVIL, KCNK2, DUSP5, LIPA, RHOJ, TMEM50A, KLF4, PLEKHA2, TUBB6, FAT1, CYBRD1, FOSL1, SCRG1, BOC, CREB3L2, KANK2, JCAD, SPATA20, DLC1, ITM2C, F2RL2, ATP1B1, LMNA, CBFB, PDLIM1, NPTN, TMBIM4, SFT2D1, MAN2A1, PEA15, TNFRSF12A, NES, PTN, KDELR2, SDC2, NFIA, SLC38A6, ATP2B1, KDM5B, FLNA, FAM3C, TSC22D2, CETN2, RUNX1, SLC39A14, COL12A1, ATP2B4, UGDH, STK38L, TXNDC12, FIBIN, QSOX1, SIX1, ITGA10, RGL1, NRP1, CRELD2, KDELR3, PLEKHH2, OLFML2A, GRN, FAM43A, GNAI1, TFE3, IRF3, PPIB, FUCA2, MBD2, ROR1, CBLB, PTPRK, PRRX1, HSP90B1, ACTN1, CYFIP1, PLPP1, COL1A1, PCOLCE2, TSC22D3, TOR1AIP1, DCAF6, RNFT1, COL3A1, ELK3, PROM1, JUN, MGAT2, TMED9, COL5A1, ADGRG6, BGN, QKI, MEF2D, HLA-C, CKAP4, TMEM263, MICAL2, DMD, PIAS3, HES1, PLSCR1, LATS2, LAMP1, LTBP1, ANXA5, MEOX1, ELK4, PDE3A, ADGRE5, SQSTM1, FZD1, HLA-A, ADAM19, LAPTM4A, LHX8, EPHA3, MEOX2, SMAD3, PLS3, HTRA1, SPARCL1, ERRFI1, ATXN1, SPARC, WLS, BHLHE41, RAB13, POGLUT3, SIX4, PTGFRN, DUSP14, ANXA1, IFI16, ANTXR1, CAPN2, PLXDC2, HSPB1, SGK1, ZFP36L1, BAG3, EVA1A, LRRC17, SLC30A1, COL5A2, PLOD3, SLC38A2, ID3, SYNJ2, CFH, CILP, SYPL1, PDIA4, FNDC3B, TGFB1I1, MGST1, CTSC, ROBO1, GPC6, IFITM2, CREG1, ATP8B2, PTBP1, PHLDA3, OSTC, IRF1, LPP, MGP, VCL, ASPH, CCDC80, DNAJC1, ERLIN1, RRBP1, SH3BGRL, P4HA1, DLX2, SLC35F5, RNH1, PTPN14, HSPA5, PTPRG, APOE, CMTM6, RIT1, CLIC4, MXRA5, ZCCHC24, ELAVL1, PLK2, EGFR, PYGL, BMP5, FGFR1, TRAM2, EFEMP2, MAML2, FZD7, CSRP1, GPX8, FMOD, DDR2, SPCS3, PRDX6, SPRED1, LAMB1, FKBP14, GJA1, LIX1L, PCSK5, PDE7B, CAPN6, LRRC8C, GPR137B, SURF4, CTSO, IL13RA1, CCN1, TNS1, NBR1, MYADM, LOXL2, SEPTIN10, SNAP23, IFITM3, ITPR1, SOX9, TMEFF2, FAM114A1, NEK7, RGS10, F2R, IGF2R, SCPEP1, HYOU1, MBNL1, POLR2L, TPM1, OLFML3, CALD1, IL6ST, PEAK1, TM4SF1, ARL4A, FOSL2, IQGAP2, FILIP1L, SPRY4, CD44, LUZP1, LASP1, GORAB, TSPAN4, TNMD, GLIS3, OGFRL1, ID1, LIFR, RIN2, ITGAV, RBMS1, GDF15, EGR1, SLC30A7, PCDH18, WIPI1, CPS1, TFPI, CNN3, NANS, PPIC, YAP1, PXDN, KCTD12, COL6A3, ARHGAP1, BNC2, SOSTDC1, AMMECR1, ABRACL, PHLDB2, COL4A2, SHROOM3, ARL1, TPBG, JAM3, SDF4, APP, COL6A2, MOB1A, PLOD2, CRTAP, ALDH1A3, MBTPS1, MAGT1, RAP1A, PDIA6, RGS3, ETS1, EDEM1, GNG12, ERBIN, EHD2, STEAP1, DKK3, MYDGF, ACAP2, HEXB, A2M, FLRT2, PRDX4, SERPINE2, WNT5A, MRC2, L3HYPDH, SSR3, SKIL, ITM2B, TJP1, SEMA3C, PHTF2, SSBP4, MYL12B, ACTA2, PXDC1, LEPROT, KIRREL1, TRAM1, FBN1, SLC16A4, COL27A1, INSIG1, KLF6, AEBP1, PRCP, DSE, SSR1, NID2, FZD2, LMAN1, NOTCH2, TRIM5, SNAI2, ADAM9, HLA-B, EEIG2, WWTR1, CYP26A1, OLFML2B, HLA-F, GAS1, TRIL, SPRY1, LRP10, SDCBP, PALLD, CD59, CALU, ARHGEF40, MYLIP, LITAF, RCN1, PLSCR4, ANXA6, ITGB1, HIBADH, UAP1, CXCL12, VIM, ENAH, TCF7L2, EDNRA, TMEM87B, CMTM3, FN1, DNAJC3, MAFF, B2M, SEMA3F, RAB31, GSN, STAT3, HS3ST3A1, FBN2, DDOST, LAMC1, TWSG1, SHC1, DPY19L1, MYL12A, RAB29, STAT1, DUSP6, EGR3, BTN3A2, TNFRSF1A, FLI1, EXT1, CAVIN1, COL6A1, GALNT10, CD63, GAS2, CD164, DESI2, HNMT, CPED1, ARMCX2, MMP2, TGFBR2, ELF1, LHFPL6, CTDSP2, TPM2, ATP6V0E1, RUNX2, CRISPLD1, RHOC, HOMER1, NQO1, PON2, NPC2, ADAMTS5, JAK1, SDC4, ZNF217, GNS, RECK, DNAJC10, SFT2D2
